Paper: PMC12402317
Source: Rummagene, which extracts columns of genes from supplementary tables. Genes are given as human symbols even where the study used another organism, and not in the table's order.

Column: 44318_2025_505_MOESM3_ESM.xlsx-gRNAs-gRNAs
Genes (15): ASNS, ATF4, DDIT4, DEPDC5, EIF2AK4, FBXO22, GLUL, PRKAA1, PRKAA2, RPTOR, RRAGA, RRAGB, SESN1, SESN2, SESN3

Column: 44318_2025_505_MOESM3_ESM.xlsx-PCR_oligos-PCR_to_sequence_knockout_clones
Genes (14): ASNS, ATF4, DDIT4, DEPDC5, EIF2AK4, FBXO22, GLUL, PRKAA1, PRKAA2, RRAGA, RRAGB, SESN1, SESN2, SESN3

Column: 44318_2025_505_MOESM3_ESM.xlsx-Q-RT-PCR_oligos-Q-RT-PCR
Genes (6): ACTB, ASNS, DDIT3, DDIT4, PSAT1, SESN2
